Paper: PMC7885260
Source: Rummagene, which extracts columns of genes from supplementary tables. Genes are given as human symbols even where the study used another organism, and not in the table's order.

Column: fmicb-11-604462.nxml--Potential_identified_target_genes
Caption: miRNAs and a wide variety of intestinal diseases have received more and more attention (**Tables 1**)  Circulating miRNAs and their possible/identified targets in different gastrointestinal disordersKLF2, KLF4DLC-1HIPK2NF90CXCR4, K-RasNR2F2Beclin-1CLDN8RhoBNOD2IL6st, IL7r, IL17ra
Genes (6): NR2F2 HIPK2 DLEC1 ILF3 NOD2 CLDN8
